Gene lists read by software from the paper's tables and supplementary files (Rummagene). Names were converted to human gene symbols, whatever the organism studied; row order is not kept.

Genes (206): ZIC1, MCTS2, PON3, SGCE, APBA1, EGFL7, GATM, RB1, IGF2, COMMD1, SLC22A2, HOXA11, PLAGL1, LRRTM1, MZF1, EVX1, HES1, DLX5, ZDBF2, C9orf85, TMEM52, SPON2, PEG3, PAOX, LILRB5, IGF2R, IFITM1, PEX10, GAREM1, GFI1, SFMBT2, CD81, CHMP2A, ISM1, QPCT, FASTK, PLPP2, ACD, VAX2, CDKN1C, ZNF225, ABCC9, UBE3A, GPT, TH, SLC38A4, NNAT, CFAP46, DLGAP2, TSSC4, NAP1L4, B4GALNT4, HOXA5, COL9A3, BMP8B, WT1, FUCA1, MRGBP, LIN28B, TRAPPC9, BLCAP, BEGAIN, AMPD3, HSPA6, ABCG8, NPAP1, UVSSA, FBXO40, GLI3, DGCR6L, GRB10, SNRPN, OR11L1, FGFRL1, DGCR6, MAGI2, GLIS3, BTNL2, SLC4A2, DRD1, HM13, OSBPL5, DLK1, IMPACT, HOXC9, PHPT1, TMEM255B, L3MBTL1, LMX1B, ZFP64, CDH18, HOXA3, MST1R, SOX8, RAB1B, NKAIN3, CPA4, USP29, NKX6-2, VENTX, DIO3, HTR2A, CASD1, TSHZ3, DDC, HTRA3, NTM, DNMT1, FOXG1, PON2, TMEM60, ZIM3, ZIM2, TFPI2, ZNF597, PRDM16, SLC67A1, FERMT2, CALCR, GATA3, TSPAN32, INS, CYP1B1, TMEM88, SCIN, SALL1, WRAP73, TBC1D12, CNTN3, ADAMTS16, PKP3, CELF4, CDK4, DCN, ASB4, HOXA2, MAGEL2, PTPN14, KBTBD3, ZC3H12C, KCNQ1, RPL22, DVL1, PDE10A, HOXB3, FBRSL1, SNURF, ZFAT, RTL1, NLRP2, HOXB2, PIERCE1, TIGD1, ZFP36L2, LDB1, MRAP2, H2BC26, TP73, FAM50B, RBP5, PHACTR2, CSF2, KLF14, MEST, ASCL2, NDN, KCNK9, ATP10A, RASGRF1, CCDC85A, OBSCN, SLC22A3, COPG2, INPP5F, NAP1L5, DHCR7, GNAS, ALDH1L1, PURG, E2F7, CHST8, SIM2, LY6D, USB1, MKRN3, ANO1, LILRB4, DIRAS3, COBL, ART5, JADE1, COPS9, HOXC4, CMKLR2, PHLDA2, HOXA4, MPC1, ZNF264, FOXF1, AXL, OTX1, NAA60, ZNF229, PDE4D, PEG10, PPP1R9A
Column: pone.0144172.s002.xlsx-SupplementalTable1-Supplementary_Table_1_Imprinted_genes_in_human_and_mice
Caption: genes of which 225 contained at least one marker in the PGC schizophrenia dataset (**S1 Table**)  Imprinted genes in human and mice.(XLSX)  Click here for additional data file

Paper: PMC4669201
